Source: Rummagene, which extracts columns of genes from supplementary tables. Genes are given as human symbols even where the study used another organism, and not in the table's order.

Genes (7): H2AC12 H2AC20 H1-2 H1-3 H2BC12 H2BC15 H2AC6
Column: NIHMS2041143-supplement-supporting_material_2.xlsx-Table_S3-Unnamed_7

Paper: PMC11647866
